Paper: PMC4741453
Source: Rummagene, which extracts columns of genes from supplementary tables. Genes are given as human symbols even where the study used another organism, and not in the table's order.

Column: oncotarget-06-34300.nxml--Gene
Caption: 3.2–8.0. However, N2 disease was not found in any case (4 N0 and 2 N**1**)  Individual patient data of non-small cell lung cancer harboring oncogenic AKT1 mutations, FGFR3 mutations, EGFR extracellular domain mutations, HER2 extracellular and transmembrane domain mutations, ARAF mutations and NRG1 fusionsAKT1FGFR3EGFRHER2ARAFNRG1
Genes (6): AKT1, ARAF, EGFR, ERBB2, FGFR3, NRG1

Column: oncotarget-06-34300-s002.xlsx-Sheet1-Mut
Caption: listed in Table 1. Individual characteristics of patients harboring other mutations were showed in **Supplementary Table S1**
Genes (6): ALK, BRAF, DDR2, KRAS, RET, ROS1
